Paper: PMC12239379
Source: Rummagene, which extracts columns of genes from supplementary tables. Genes are given as human symbols even where the study used another organism, and not in the table's order.

Column: 13059_2025_3611_MOESM2_ESM.xlsx-p10-Unnamed_1
Genes (18): ADA, CCL23, CD40, CD5, CD6, CDCP1, CXCL1, CXCL11, CXCL5, CXCL6, DNER, IL18, IL7, PRH2, SIRT2, SULT1A1, TNFRSF11B, TNFSF12

Column: 13059_2025_3611_MOESM2_ESM.xlsx-p10-Unnamed_8
Genes (7): AXIN1, CCL23, CD5, PRH2, SIRT2, SULT1A1, TNFSF12
